Paper: PMC13575156 (part 3 of 18)
Source: Rummagene, which extracts columns of genes from supplementary tables. Genes are given as human symbols even where the study used another organism, and not in the table's order.

Column: 42003_2026_10802_MOESM3_ESM.xlsx-e28CPIZ_results-Unnamed_12
Genes (1116): MARCHF8, ZNF703, RBPMS, MCM8, S1PR3, HSD11B2, GRAMD1C, NKX2-2, RGS5, RASL12, TBX1, EMX2, GPSM2, FLVCR2, SPRY4, PCTP, BMP4, RAD51, DLX1, LPL, PDGFD, CSF1R, APBB1IP, INHBB, C1QTNF5, KIAA1958, DEPDC1B, TRIM47, HSPA12B, TYMS, GFAP, NRROS, SLCO2A1, FLT1, SBK3, FZD2, GPR137B, TFRC, KCNJ10, SRXN1, PIK3R5, PLPP3, TEK, SCN5A, EDNRA, STAB1, INAVA, PMCH, SLC2A1, SFMBT2, STAT5B, UNC93B1, EMP3, RCN1, APOD, ESPNL, DUSP16, TEAD1, SLCO2B1, ATAD2, SAMD4A, FCER1A, LAPTM4B, PARVG, GGT5, NEK7, TANC1, NCAPD2, CTSC, NEUROD1, TIPE1, ZFP36L2, CKS1B, PLK4, SLC25A13, SPATS2L, ALDH16A1, TENT5C, PKN3, CYTH4, EMCN, MS4A4A, MED27, PABPC4L, ALOX5AP, ZBTB20, OLFML2A, VIM, DSN1, ACSL1, GALNT10, TLR4, GBP1, KCNK13, RAMP2, PDK4, GJA4, BRCA1, NQO1, SLITRK2, PPM1M, OSMR, CENPL, COL6A2, CLIC5, TIMP1, ECT2, NCF4, CCNB2, C1RL, PPP1R17, CILP, PHF19, AJUBA, IL1B, MYO1B, ZNF34, MYLK, ANGPTL2, TGFB3, CIT, TMEM123, DOCK2, TMEM45A, CHRDL1, SPI1, VSIR, COL11A1, CRB2, PLXDC2, B2M, ZNF664, ARAP3, PHC2, E2F2, TMPO, FGFR1, SEMA5B, RCC2, SLFN5, CCM2L, SP8, ETV5, PLCB3, IGFBP4, VGF, TMC7, CGNL1, TBXAS1, GRID2, TGFBR2, TGFA, PARVA, LAMB4, TTYH2, TFAP2C, CYYR1, SHROOM4, ACTN1, RND2, C1QA, ADORA3, TAL1, PLA2G4A, LRRC17, VWA1, NHLH1, SAMSN1, NOTCH3, OAF, SGO2, MGMT, NFATC2, ID3, HEY1, FRMD4A, CALD1, SMC4, PON3, PLEKHB1, EPB41L3, GXYLT1, ZNF395, LCP2, KIF23, SRARP, WNT5A, CENPN, TRIP13, GIT2, RASSF9, EPS8, AFF1, RAD54L, PBK, LRP5, SOX2, CYFIP1, RIPK3, POU3F1, BCAM, NHSL1, RGS3, GPR146, TJP2, PLEKHO2, SWAP70, ST8SIA5, ZNF366, MEGF10, CEP55, RECQL4, SRGN, HDAC7, TNFRSF14, BAG3, ANXA11, LHX9, SLC43A3, HHEX, ALCAM, OLIG1, SHB, RGS10, LIMS2, KNTC1, CD84, SLC7A8, ITGBL1, ARHGAP18, RPS25, GAS1, DAP, DHDDS, SOX18, GAMT, ASAP2, NFE2L2, TNFAIP8, SLC7A1, PREX2, TLR7, HAVCR2, SLC17A6, P2RX1, AURKB, MGST2, CDC25A, CD74, CTSZ, SOX10, JCAD, ITGAM, CYB561, COL4A2, RGS18, EFHD2, ANO3, TMTC2, SAPCD2, RUBCNL, SLC39A8, PHACTR2, HSPG2, NCAPG, BAZ1A, SHCBP1, NFAM1, ESCO2, CHST3, AKT1S1, TLR2, MAL, PBX3, CDC45, PROM1, CYTL1, DBI, MAGI1, OGN, TAMALIN, TOR3A, FYN, CDH5, H2AX, ITPRID2, MYOF, EEIG1, GIMAP4, FAM181B, SLC7A2, MOB3B, RACGAP1, XYLT1, ARHGAP27, PIMREG, GAB1, BLNK, RASGRP3, STON2, HTR1A, CDCA3, CCDC30, HOXB7, TRIP10, MSI1, PTX3, PCDH18, WDR62, ADCY4, TNFSF10, ITPR2, IL1RAP, GLB1, NES, ITPR3, RHPN1, PLS3, ALOX5, MLKL, ATP11B, CREB5, SLC38A3, EBF1, MBD6, HDAC9, VEGFC, EPHB4, IL6R, ADAMTS9, PDGFB, DOCK10, FAM181A, FKBP10, MACROH2A1, CSF1, STEAP3, SYDE1, MMD, NR2E1, LGR4, ZNF521, DLL1, NKD1, SMYD2, SIRPA, MN1, ETS1, CDC25C, NHERF4, MERTK, CDCA7L, AURKA, CENPT, FAAP24, ICAM2, TMEM204, INO80C, CMTM8, RPS21, CENPS, DAAM2, DIAPH3, AASS, SEMA3G, KANK1, TRIL, CA12, PLVAP, TTK, EVI2A, SPARC, TRPC6, USHBP1, FZD4, UNK, RTL5, TCIM, ZIC5, TIE1, RHOJ, BIN2, NFATC4, LGALS9, IL11RA, ASCL1, HCK, HCFC1, HEPACAM, NUDT1, TMEM26, CYBA, SPATA6, PEA15, KLF2, TEAD3, PDLIM5, WIPF1, BBX, CECR2, GNA15, ACVRL1, TLE3, SERPINE2, TBX18, CELSR1, F2R, SPAG5, CMTM1, PI16, ITPRIPL2, PIF1, TIMELESS, GASK1A, IGFBP7, FOXF2, SLC44A5, MID1, GGTA1, ZWILCH, CDKN2C, CKAP2L, UBE2T, TAFA2, RPS19, FZD6, SOX13, UNC5D, CRB1, E2F7, INPP5D, SOX6, LAMA2, ANKRD13A, TIGIT, BATF3, PRKX, ITGA4, SP2, HTRA3, TNS1, MIS18A, ZFAND3, SLC12A7, KCNK6, CD180, CDK1, PALM2AKAP2, LYL1, GATA2, GBP5, TCF7L1, MYO10, FANCD2, AMOTL1, TIMD4, BAZ2A, NXT2, TRERF1, SKIDA1, DMRTA2, MELK, DLX5, MMP28, ELL2, ADGRL4, SCARA5, SEPTIN8, MIS18BP1, FYCO1, MDGA1, COL27A1, HEYL, ARHGAP42, STING1, TOMM40, ARHGEF40, LAMC1, ALDH7A1, PEAK1, POLA1, SRPX, LDLR, PTCH1, SEMA4D, WWTR1, UBASH3B, ITGA2, HMGA2, MTBP, PKD2, DUSP5, GTSE1, PDE8A, PIK3R6, LAMA1, IRF2, PLSCR4, SVIP, PMP22, MMRN2, FBXL7, LANCL3, GRB10, PPDPF, VAMP5, BORA, FOXP4, SOX7, SGO1, CAPS2, BUB1B, TAGLN, STARD13, NPTX2, CD248, ENG, CDC14B, ELN, PALLD, CA14, CDC42EP1, COLGALT2, EMX1, TEAD2, HMOX1, ATP1A2, LYN, ZEB1, PHF21B, NOS1AP, SHISA4, SOX8, NFATC1, LAPTM5, PLA2R1, CALCRL, GRAMD2B, TFEC, BUB1, PHGDH, LATS2, NID2, BCAS1, HES4, HSPB1, NXN, PIK3R2, BRF2, NDC80, SORCS1, NID1, MRC2, GLI3, CDKN3, SPPL2A, TMEM54, ARSL, STK38L, PCLAF, TYROBP, TNFRSF19, SOX9, SH3TC1, SHROOM1, UNC5B, PLOD1, BCL6B, TIAM1, KIF14, TMEM100, ELAVL2, LFNG, TRAF3IP2, E2F1, KLF4, HPCAL1, CHD2, TCF19, CBLN2, CUTA, XKR5, ARID5A, F2RL2, P2RY13, POU3F2, TSPAN15, DNMT1, NEDD1, OTOG, TMEM273, CALHM2, NACC1, POU3F4, NEUROD4, WDR72, SEMA3B, ADD3, SLCO5A1, EMP2, ARHGEF15, SEMA6D, ALAS2, FIGN, CCN1, LUZP2, SPC24, SCNN1A, SLC9A9, DBF4, ELOB, TNFRSF1A, CD93, NFIC, SASH3, MYO9B, S100A13, OST4, KCNC2, RPL11, SLC1A3, CENPE, SLC67A2, CAST, EPHA2, DIAPH2, RCOR2, PARPBP, CCDC69, PROCR, OLIG2, CD48, TIAM2, SLC6A12, SEPTIN9, BNIP1, HOPX, ROBO4, ESPL1, KIF2C, TPM4, FOS, DEPDC1, CENPI, GINS4, SIVA1, MCM6, IL13RA1, IL2RB, PAM, EGFL6, P2RY12, LIPG, MRPL23, ACSF2, TMTC1, RFTN2, ARHGEF39, AMOT, ABCC9, GAB3, CD14, ACTN4, ITGAL, ZNF704, SMARCAL1, TOP2A, BTG1, REM2, EPB41L5, MECOM, UHRF1, HEG1, TM4SF1, GLI1, MVK, DUSP6, ZNF771, STK3, SH3RF3, NCKAP1L, CX3CR1, SKAP2, PRTFDC1, ALDH1L1, SELPLG, AHNAK, PYCARD, SERPINH1, CHEK2, CORO2B, GTF2IRD2, PTPRC, ADARB2, HTRA1, EGFR, BCAN, INSM1, TMBIM1, MAP3K1, CUX1, GAS2, DISP3, PLOD2, TSPAN12, PSMB9, TTC36, CDK2, SELENOP, C1QL2, LAMA4, DHRS3, STXBP4, TMEM176B, ATPSCKMT, TSPAN11, STK17A, FOXC1, SUCLG2, SLC35G2, IFIT3, GINS1, ERG, LCP1, RUNX1, DACH1, FAM124B, COL4A1, SP100, TLN1, RASSF3, GLI2, NEK6, PIEZO1, PDGFRA, LSM4, PRDM1, MINDY1, EFS, KIF18A, IGF2BP1, NOTCH2, VWF, EBF4, RNASET2, ELAVL1, KIF11, GSTM2, FAM89A, CLEC6A, RPS5, NT5DC2, HEPH, ADCYAP1, SMC2, TCF4, SPEF2, IRAK1, HABP4, KMT5C, AIF1, CLN6, ABI3, ADAMTS14, TIPE3, ATP10B, SNX8, NRP1, SPC25, PDPN, AOX1, LMNB1, SLIT2, FLT4, IQGAP3, NUP93, CGAS, ARHGEF26, MYH14, WASF2, TREML1, CDCA8, CHD7, FA2H, DLG1, CREB3L2, ZNF536, GUCY1A1, DOK5, CRAMP1, CXCL14, PODXL, TCF7L2, KCNN1, CMTM5, CRTAP, PRKD2, ITPRIP, MCM2, ITGB5, BGN, CLDN5, COXFA4, ARVCF, PROX1, CHAF1A, STC1, COXFA4L2, PLAT, CD34, OTUD7B, SALL1, KCNA3, ZBTB46, ARAP1, SLC7A5, CAVIN1, HYCC1, GIMAP7, LILRA6, BSG, ECE2, ITGB8, GSTM1, EOMES, TFPI2, KIF1C, AP3M2, SCD, ID4, SKA1, ARHGAP11A, CENPF, NHERF2, TGM2, ATL3, MYCT1, SCPEP1, CLEC12A, TPP1, NEMP1, POFUT3, FCGR3A, ARAF, MT3, DOCK1, ICOSLG, DLC1, PRDM16, CAVIN3, LRGUK, STAT5A, MFNG, SLC7A7, AMPD3, KIF20A, COL18A1, E2F8, BARHL2, AOAH, RGCC, ERAP2, CLEC7A, CUX2, PGF, FLI1, FMNL3, CTSH, PEAR1, MBNL3, CRTAC1, KIF18B, PLK1, RMI2, ZBTB7A, LTBP3, OLFML1, KIF15, ELK3, MYBL2, NLGN4X, ILDR2, MCM3, TNFRSF1B, KNL1, SHC3, FZD1, ELF4, HLX, BMF, APOL5, S1PR1, PLEKHM2, GADD45G, TUBD1, PTPN14, FOXD1, SOX1, CCSER1, S100A11, SOX17, FN1, MTERF1, ADAMTS19, PDGFRB, GRIN2C, CENPA, PCDH12, ANKFN1, LMNTD1, ITGA6, PLEKHF1, ARHGEF7, KATNAL2, CDK6, SLC25A21, NHERF1, TMEM63A, CRYBG3, EDNRB, HUNK, DHCR24, MMRN1, IRF8, GAS2L3, FAM43A, EPHB2, ASAH1, TACC3, HJURP, SPOCK3, SARDH, DOCK6, WSCD1, COL6A1, DCBLD1, DMRTA1, SOX21, CSF2RB, CCND1, ZNF438, PEMT, SLC25A39, FLNA, PAX6, RPS14, RPL28, GBGT1, RHOBTB1, NEIL3, RAC2, EVC2, MYH9, CSRP1, FOXN4, MAVS, EXOSC9, TEAD4, DIRAS3, APCDD1, CAPG, UACA, IER2, ARHGAP29, SMPD2, LLGL1, ARHGAP19, LST1, MCM5, ETV4, RHOBTB3, MMP2, TBXA2R, DYSF, KDR, COLEC12, IL10RA, COL5A2, MXRA8, PARD3B, KIAA1755, ECSCR, HMG20B, IGDCC3, HES6, CASP4, CD99, CD82, FRRS1, EPAS1, INCENP, SLK, SYNE1, PRKCH, TMEM98, IRF5, KIAA1671, TCN2, LEF1, P2RY14, CRISPLD1, CCNA1, SDC1, NPC2, LHX2, BRD4, RPL10, FAM110D, RBPMS2, TROAP, FANCM, APLNR, MMS22L, SMTN, BARD1, RPL34, RAB13, TMEM176A, PIK3CG, ARHGAP25, SEMA5A, KANK2, ZFP64, LRP4, IFITM2, BCL2L12, GPRC5B, MCM10, BST2, NCAPG2, SDC4, POLE, AHSP, SMAD6, FKBP4, DLL4, PCDH15, GIMAP2, C1QB, RAP2A, CD86, VAX1, NTN1, EHD2, TRIM56, RPL13, PLEKHG3, RTKN2, GEN1, PLEKHA7, ITGA5, CDK4, ID1, TMEM164, GPX3, BEND7, C1QTNF1, CEBPD, MAP4K4, SYT2, NOSTRIN, INPPL1, BRD1, TRIM5, FANCA, CDKN1C, ABCB4, PRAG1, ZFP36L1, TK1, TSPO, CNTLN, SLC4A2, RBMS2, HDAC4, HIPK2, NEK2, CD53, GIPC3, SHE, AKNA, EZR, RET, EGFLAM, ZNF608, WDFY4, ANP32B, CPT1A, MYH11, S100A6, ADAMTS4, TCF25, BHLHE40, PTPN13, PPARA, NOTCH4, HBQ1, PLXNA4, MCAM, GSTM3, DLX2, ZBTB7B, ANXA5, GYPC, ADGRF5, LDLRAP1, GJA5, COBL, POLA2, MMP25, VSTM4, SDC2, PTBP1, TENM4, SLC15A2, TMT1A

Column: 42003_2026_10802_MOESM3_ESM.xlsx-e28CPMZ_results-Unnamed_1
Genes (1064): CHTOP, S100PBP, TM7SF3, KAZN, SEC24A, NUDCD1, NCEH1, KANSL1, ECT2L, ABCE1, TRAFD1, GAPVD1, LCORL, ADK, TRAPPC13, VRK2, EPHB1, CCDC148, SMAD9, POP7, CHD9, CYP20A1, PRPF4, MRPS11, PIGC, PPFIBP1, HEATR5B, VCAN, C5orf15, POLR3A, IBTK, PACC1, FRMPD1, ACTR6, FAM171B, BICRAL, ODC1, MYEF2, MICU1, SCRN1, INTS6, KLHL9, CBLB, RGS4, PICALM, WDR12, STAM, SH3GL2, CCDC47, CTTNBP2NL, PROSER2, CYP26B1, SCN3B, PGRMC2, GAB1, KMT5B, NKRF, QPCTL, PHF6, AFG3L2, MEF2C, RAI14, AGTPBP1, ZMPSTE24, OPA1, YME1L1, EXOSC10, ATF7IP, PRPF40A, PAFAH1B2, AGO4, BTBD7, GTF3C3, RAB23, PEX3, NSG2, TXNIP, PRSS23, FAM110B, WDR3, SLC35F1, KCTD15, SUV39H1, STPG4, USP37, CRNKL1, KCNMB4, ANAPC1, PIK3R3, DCTN4, CDH6, TEX10, MED1, TYW2, FZD3, RSL1D1, CHAMP1, IFNAR1, TFB1M, MSTN, NDRG3, SRPK2, UBXN2B, NUAK1, OSBPL11, NUP88, RTN3, QTMAN, UBE2K, ZNF879, WIPI2, PIGO, DHX29, NIP7, LARP4B, CKAP4, SYT6, CCDC134, AURKA, SF3B1, SETD3, GPM6A, LARS1, VPS26C, SSBP2, TMEM181, LMNB1, SESN3, GNL3L, ATP5F1A, NECTIN3, ZNF317, CEP70, CPE, IFT172, ZMYM2, EPHA7, GABRA3, ACTR3, SCML2, UBR5, H2BC26, NAMPT, WDR41, CEP44, ASB15, PFKM, TIMP3, PLAA, NCKAP1, RAB3IP, ASB8, HSD17B2, FBXO21, SEC63, YPEL2, RNF20, SH3BGRL2, LPGAT1, NCALD, PTPN2, DOCK7, POLR1E, MSH3, KIF19, TCEA3, SUCO, ELOVL4, ARID4A, CADM4, XPR1, POC5, HOOK1, RALGAPB, TLN2, EPC1, UBE4B, STAM2, EPC2, KANSL1L, DDX1, NRBF2, CENPI, PGAP1, MIER3, SPOP, RPE65, TTC5, CIBAR1, NCOA5, SEL1L, ASTN1, GRSF1, CPXM2, GNPTAB, HIBCH, HDHD2, ZCCHC7, SORD, ZNF24, SLC4A8, ADAMTS3, TMOD3, RMI1, ADAMTSL1, LIN9, UVRAG, HELB, LRRTM2, PPP2R1B, KANSL2, SIRT1, FXYD4, NFYA, SLC25A51, DTL, FUNDC2, ERLIN1, CEP170, KIF20B, NUP98, ATG5, G3BP1, TRIM71, ZDHHC9, CLCN3, USP10, ELMOD1, SERPINE1, WDR47, ATP6AP2, NR4A2, ITGB1, SUDS3, RYR3, PTEN, RMND5A, FYTTD1, TADA2A, UBE2H, TBC1D30, CHL1, BRIP1, CTBP2, KDM4C, ZNF641, CNTN5, POLR2B, MAPDA, WDR11, FAABTP, ZNF638, ATP10B, TMEM231, MESD, KLF10, RTN4RL1, GRPEL2, PPFIA2, EPDR1, RCOR1, RANBP6, POLR1B, TEX14, SEC23A, KLF11, DENND4A, NMNAT1, DPY19L3, TMED10, ATP2B1, ZNF18, PAPPA2, AGPAT5, NELL2, GRIA3, INTS10, USP33, ARL6IP5, ZC3H6, PLCXD2, COPB1, SAMD8, WDR76, CCSAP, TAF1, CCNG2, CFAP97, COPB2, FOXP2, DOP1A, MAGED1, FHOD3, CD200, PIGB, GTF2H1, KIF3A, CCNT1, TPBG, PRMT3, SLC25A26, TAF7, PA2G4, DYNC2H1, CSTF2, RASL11B, SECISBP2L, NIN, PGM2L1, NUDT4, SLC25A12, SYPL1, AMPD2, OS9, REPS1, UMPS, CUL2, ST7, L3MBTL3, DENND2C, EMX1, PRPF3, VPS35L, SON, ATP6V1A, FNBP1L, SLBP, PPM1D, HS3ST2, BPNT1, CNKSR3, HBP1, OMA1, SYN3, SMC1B, PSEN1, SCLT1, IGSF3, CRKL, SOX5, MYNN, TSC22D3, ZNF791, LRATD2, PRSS35, ADAM17, P4HA1, ZNF202, ACVR1B, CDC40, ARL5B, SMARCAD1, ZKSCAN5, SLC24A1, ADAM10, GPR85, DAB1, LRR1, CLOCK, SMAD4, AFTPH, HNRNPAB, PHYHIPL, POGZ, USF3, CCDC71L, UHRF2, NCBP1, MSL2, LMAN2L, TSTD2, AHCYL2, MAP2K4, ZNF175, ARPP21, MPDZ, MTMR12, KLHL3, GCNT4, GALC, ZNF189, ARMH4, NAA15, TP53BP2, CSNK2A1, PTTG1IP, NDFIP2, MTREX, PKNOX1, PRKACB, PDE4B, RXYLT1, ZNF416, NRCAM, PNRC1, SRBD1, YTHDF2, FGGY, PLEKHG4, RSPRY1, ARHGEF9, DNAJC14, IQGAP2, EXT2, ZNF844, ACP2, LCMT1, CDH13, NUDT12, RRAGB, TRIM23, PTH2R, HES5, NEDD9, NAB1, SLC39A6, FBXW7, CXADR, CLU, GK, CALCOCO1, MTFMT, DPH1, TTC3, EXTL2, TTF2, SYPL2, HYKK, TAOK3, SNX6, PAPOLA, PFKFB2, AGGF1, NCAN, DCAF1, BCLAF3, KMT2E, ABCD3, STK17B, CSE1L, ALPK1, ZW10, DDX47, PRDX4, THAP5, ZC4H2, WASHC4, ZNF250, TXNDC16, GPR26, PLA2G4C, BLTP3B, ZNF518B, WDR19, AFF3, CAMK1D, TNFRSF21, TBP, ATAD2, ZNF333, SCAMP1, QTRT2, GCC1, ZNF3, PRKD3, FASTKD1, USP1, MX2, KRT28, RNF185, NUDT9, GLRA2, RALBP1, PTPRZ1, SENP5, CDC7, IDH3A, MCU, TMED2, TRIM37, BCL2, GM2A, WDR59, DNAAF10, WDR5B, ZBTB7C, HEATR1, JADE1, GFRA1, PNPLA8, CREBZF, TOGARAM1, ZNF829, CLASP2, RUBCN, GLP1R, METTL21A, RAD23B, LTN1, CPSF6, DUS2, SMC5, PCM1, PEX1, PLEKHM3, SPATA13, BANK1, PIPOX, RRP1B, SAXO6, EML1, TRIM32, AREL1, GABRB3, HEATR6, ENPP4, SMG8, IER5, FARSB, ZSWIM3, HELLS, YIPF5, NOXA1, SHPRH, SNIP1, EDEM3, FUBP1, FLT3, DIMT1, MON2, DNAJC27, LRRC8D, MIOS, FOXJ3, OPCML, UBE3A, EFTUD2, CCT4, ANK3, CAND1, YOD1, ZNF347, SHMT2, TXNDC15, CTTNBP2, TIMM21, RBM12B, NUBP1, TMEM184C, NNT, ZMYND11, RBL2, NKIRAS2, UTP6, ADAM15, LPAR3, TBCK, MTMR6, BDKRB2, NETO2, MTMR4, TIAM2, TMEM168, ANKMY2, DDX17, NSMAF, CLN5, HNRNPR, PRELID2, PTDSS1, FOCAD, SLC23A1, SLF1, PALB2, PLEKHA8, ZNF473, IL17RD, TMEM35A, LSM11, KIF24, PPP6R3, IPO11, PRPF19, ABCC4, EFHC1, TCP1, USP2, OSER1, ANKH, TBC1D19, DNAJC7, TRUB1, PRKAB2, CIMIP4, ARFGEF1, ZEB2, APLP2, AFF4, CLDN19, RETREG3, CNOT4, ZNF207, MSH6, CLASP1, MSANTD4, APP, UBA2, RDH11, PI4KB, ORC4, PKP4, NUP58, CAT, B3GALT2, RASGEF1B, SRRM4, ELF2, GAREM1, CPEB4, FIG4, PITPNC1, PSMC6, PTGER4, SCD5, MCPH1, KIDINS220, TAF9, LRRTM4, EFR3A, STOM, SPAG1, RCN2, PTK2, FAM135A, GLUL, BLTP1, CTNND1, FKBP15, SUPT20H, CSTF2T, PUM2, KLHL7, FBXO28, UPF2, TOP1, OCRL, PRIM2, ZNF22, HCN1, ZBTB17, TSR1, MARCHF3, SPICE1, VLDLR, NEUROD6, NOLC1, GOSR2, PLS1, KLHL28, ZNF45, CTR9, BAZ1B, ZDHHC13, SLC10A7, NREP, SYT10, ATL1, FAXC, FGF18, THG1L, TMEM59, CNOT2, NLGN1, ADAM19, LRRC37A2, TRAPPC11, RIC1, ZNF566, MAN1A1, ZNF805, OSBP, PTPRA, REV1, ZBTB35, GTF2I, PIAS1, CRBN, KDM3A, FBH1, TRIP13, ITFG1, DIP2C, CLN8, ZFPM2, LANCL1, ACBD3, NAP1L4, AKT3, MARF1, TBC1D23, IFT80, DARS2, LDB2, LRP12, CTDSPL2, SGCD, PBX1, CAMKV, NOCT, KCTD20, PSTPIP2, PPP4R4, SORT1, PTPN4, SLC39A9, RAP2C, IGFBPL1, TMEM131, RBPJ, VIRMA, SAP130, LRIG1, EMC1, NUP107, PHF3, GTF2H3, KTN1, CLIC4, DIP2B, KDM3B, ZNF280B, PTPRD, FGFR2, ZDHHC6, GART, NDC1, SLC1A1, KLHL25, SH3BP4, TMEM50A, JKAMP, TMEM109, TMEM132A, NXPH3, TSGA10, POLD3, CYRIA, SBNO1, FUCA1, L1TD1, ACVR1, PDXDC1, RAB11A, ZNF713, ZDHHC5, EIF2B2, BCS1L, ANOS1, IREB2, NIFK, PDP1, HYCC1, GABRB2, NME7, OBI1, CNIH3, UBXN7, RNF34, JUN, PLXNA2, FAH, ELOVL2, RPRD1B, TSHZ3, ZNF420, ROCK2, MOCS3, DDX46, CPNE1, SMCHD1, TRPC7, ZNF135, ATG4C, ARMCX5, ZNF280C, REEP3, SMC3, MMP16, ANKIB1, PIK3C3, DLD, WDR25, PSAT1, USP48, RNGTT, CADM1, GPR137C, SCYL2, SLC20A1, CHST10, ATP2C1, AQR, MMUT, CHMP2B, TMED9, SSX2IP, LMO7, NDRG1, PRDM8, GATAD2B, TARDBP, CERT1, SEC31A, ANKRD44, EXOC5, POFUT2, AP1S1, GZF1, AP1G1, NPTX1, MED23, GRIP1, ABI3BP, SKIC3, RNF38, ANGEL2, DYRK1A, RINT1, DNAJC10, LMAN1, KDM1A, RNF146, FBXO38, RSBN1L, EMC4, GRM3, ATRN, RTTN, TSC22D1, IDH1, MDGA2, PLPPR5, CENPW, GPM6B, ATG14, YPEL5, B4GALT5, LCA5, GMFB, LGR5, SP3, SIK1, OXR1, IPO5, MEIS1, MCTP1, CLDN10, SERINC1, ERCC3, NUP85, ADAM23, MAT2A, DRD1, MRE11, SEMA3E, SPATA7, ITGAV, PHKB, RNF13, TSPAN7, SNX7, PCMT1, NCKAP5, GFM2, PAPOLG, BROX, NOP58, CNOT1, ADRB2, SMC6, STRBP, HLTF, GOLGA7, MSH2, TMEM41A, PTGFRN, SCRN3, DNAJC16, XPO5, ZNF474, WASHC5, BMI1, SAP30L, FAM234B, SLC40A1, KATNBL1, DBF4, UBQLN2, SDE2, SEC23IP, PBRM1, PTPDC1, IGF2BP3, SENP1, STXBP5L, ATXN7, INTS9, SETD7, DHX15, EMSY, CLPX, USP47, NUP153, DMTF1, RSAD2, ELK4, XPOT, SMAD2, LRCH1, KCNK10, EIF5, CLCN5, NOL11, GPR21, TNR, YTHDF3, SLA, EXTL3, ATAD1, SUPT3H, NCAM1, SETBP1, PHC3, ZNF354B, TP53INP1, SPIN1, NTRK3, ADSS2, TUT7, PPM1E, WDR70, DPP8, SERINC3, GUCY2D, PARN, SPCS3, ZFYVE9, SORBS2, ZBTB18, TOX4, FAM91A1, PRKAR1A, SENP2, USP42, BFAR, GGH, KIT, UGP2, SPATS2, NUP205, SLITRK1, EXOC2, DDX18, TMEM167B, TNKS2, ALS2, NUP50, HIF1A, GABPA, PRDX3, ZFP14, TSNAX, AGFG1, FMNL2, SMAP2, BACH2, WDR36, KDM5B, MARCHF6, ENTPD7, ERMP1, AP3M1, STX17, DDIT4, TRIT1, SYBU, TASOR2, OSBPL3, PWP1, VIPAS39, TTK, SDF2, PDE1A, ABCB7, LDAH, PRICKLE1, METTL3, ZNF527, USP30, BNIP3, CDC27, PWWP2A, DDX42, CEP152, KLHL20, CALU, ACTR2, KCNQ3, MTDH, CCDC93, SMARCA2, COG3, HS3ST4, TRMT6, RAB3C, ZUP1, JAKMIP2, EPHA5, HP1BP3, HROB, CTCF, SLC41A2, KPNA3, EMC7, TRAM2, KDM1B, RBM27, FEZF2, LIFR, DLAT, NDFIP1, PSRC1, KAT6B, RND3, PCNX1, HIVEP2, WFDC2, DDX3X, SMIM13, STK38L, ABRAXAS2, THAP2, XXYLT1, FHIP2A, YWHAG, CDKL5, NCOA1, NARS1, RBM28, SH3GL3, GPT2, SDCCAG8, ZNF211, DNAJC3, ADAMTS6, SRPK1, COX15, PELI1, PPP2R5A, ABCA1, ORC2, MTPN, FBXL4, PPFIA1

Column: 42003_2026_10802_MOESM3_ESM.xlsx-e28CPMZ_results-Unnamed_12
Genes (1330): ST6GALNAC6, ARHGEF15, PLEKHH3, ITGAL, DUSP6, MEGF11, MCM3, VWF, OPLAH, ITPRIP, NDUFA11, TEK, LCP1, RFX3, ANO5, TRERF1, CDKN2C, SOX7, PDZRN4, BABAM1, TPPP3, CYYR1, MIIP, SMIM29, TNIP2, ST8SIA4, MDFI, ARSB, CRISPLD1, PTPRE, EPB41L4B, SPOCK2, LGI1, TACC1, HRH3, SBK3, KLF2, HYI, TBX3, BRINP3, CEND1, DEPDC1, RPS14, ADORA3, FMOD, GAS2L3, NOTCH3, MAL, HHEX, TMEM45A, RASL12, STAC, PMCH, TMUB1, ADAMTS9, CD82, IL6R, FLVCR2, IZUMO4, CHMP1A, SEPTIN5, TMC7, ABCC9, BCL2L12, PRTG, TLR2, CAVIN3, SLC4A2, SOX9, ZNF503, ATG9B, TP73, GNG7, MARCHF8, SLC7A5, GIMAP4, IRAK1, KCNB2, EML6, ATPAF2, CUX1, EMP1, MAP1LC3A, GSTP1, BARHL2, CCSER1, SUSD1, CTSC, CCDC183, NXPH4, MYO5B, DNLZ, ASB1, PCED1A, ADRA2A, ZNF34, KCNE4, MYH9, MCF2L, MANSC1, CABLES2, CCDC167, USP13, NIBAN1, PROCR, PIMREG, TAL1, PIANP, VPS9D1, MFNG, ANKUB1, PEAK1, APCDD1, RABEP2, EBF1, GPR137B, FIGN, CCN1, PIK3R5, TBXA2R, VCAM1, TMEM205, INAVA, TMEM200C, ZEB1, BHLHE40, EVC2, MPC1, VWA1, LCP2, FMN1, GALE, P2RX4, SLC38A4, GUCY1B1, ZNF37A, ANP32B, CXXC4, SURF2, CRIP2, AQP4, NOTCH2, KANK2, TNFSF10, ZNF704, SARDH, CDK1, CYB5A, VGF, MPZ, CD180, NAA38, LYN, MBLAC2, LRMDA, SUCLG2, CXXC5, PLVAP, NLGN4X, NECAB2, PRXL2C, RBPMS2, ZNF385A, NOL3, LHX2, RNASET2, NR2E1, MCTP2, NOS1AP, GJA4, PIK3R2, LAYN, THBS1, LGALS9, JCAD, SAMD4A, ELN, ERG, OST4, NACC2, EGFR, TFAP2C, SLC12A7, SMTN, XKR5, ZMIZ2, MYH11, CTIF, RNF208, BRF2, TMTC2, OPRD1, PTP4A3, JUP, BIN2, CALCRL, HEYL, STAB1, CCDC69, XYLB, ALDH5A1, NPC2, CENPF, ESPNL, TIPE1, DIRAS3, TAC3, DCN, AOX1, STRA6, MYO9B, COL5A3, CAVIN1, SP110, VSTM4, MECOM, FHIP1B, DDIT3, CLPP, PLXND1, COL4A1, PRDM11, ADGRD1, SLC25A23, BCAN, SALL1, FADS3, C1QA, KIF1C, TMEM176A, NPPC, EVI5L, CD14, RAB3B, ADAMTS12, LRP5, SPIRE2, PKMYT1, LAMA1, ANO3, MBD3, SP9, PDGFRB, TEX22, CDCA3, PDE8A, CHST3, SCPEP1, CA11, COL6A2, NFAM1, KIF11, FBN1, NDOR1, CDH5, OGN, RORA, TCF7L1, COL8A1, SOX17, NRK, FZD4, KCNC4, INPP5D, PLS3, TCF25, STK35, TRAPPC2L, PPP1R1A, FBXO24, TIPE3, HSPG2, SLC35G2, TLCD3A, SLC2A8, DAPK3, STC2, PBX3, CSF2RB, EXOSC7, ZNF467, CMTM8, TACC3, TMEM163, ACTN1, BARD1, CX3CR1, TROAP, CENPA, EBF4, EMX2, RAB11B, JDP2, MRC2, RBPMS, SASH1, ZNF536, DOCK10, OLFML1, FLNA, PPP1R27, PDZD4, STK3, RAB40B, ELOB, CDCA7L, NTS, GPR176, VIP, RAB11FIP3, TLL1, TIAM1, CASZ1, TBXAS1, PAK6, SNRPA1, ARHGAP18, MGST3, TDRP, CRACDL, HACL1, ZNHIT1, KCNC2, FZD10, TPP1, PARP6, RAD23A, LPAR1, COMMD9, FGF9, KIF1A, UNC93B1, STK32A, SLC17A6, COL21A1, LYL1, FIS1, COX4I1, NR4A1, STX8, CRTAP, RIPOR2, PAXX, IFI35, CD34, ATP6V0C, THSD7A, SAMD3, AKT1, ANXA5, GEN1, NTN1, FLII, ARHGDIB, SPI1, ARAP1, FOXF2, NES, MRPL58, MBNL3, RHOBTB1, ADCY4, CENPE, GBP5, TK1, ALOX5, UBE2E2, ARHGAP11A, SPARC, NHERF2, LARP6, MYCT1, PEF1, PLEKHA1, ABCC8, RPL34, ICAM2, INF2, NQO1, CRHBP, HEY2, CYB561, EIF4G1, ZIC5, MS4A4A, ID1, TIMP1, TEAD3, PKDCC, RAPGEFL1, HPCAL1, SMARCAL1, EDNRA, SMC4, LHX9, PLSCR4, CDK9, RBMS1, CYGB, SEMA6D, GPR137, PGLS, KIF18B, SLC2A13, NPAS3, CGAS, PER3, SPATA20, TIE1, EHD2, TCIM, IQSEC1, RFLNA, MRPL54, SHCBP1, RASA4, BBC3, RPS25, RGS5, DIAPH2, PRR7, MLKL, EEF1A2, SLC22A15, SOX2, PANO1, HAPLN1, TSHZ2, NFATC4, THY1, WDR1, MET, CLYBL, UPP1, EPHA2, EMP3, ADD3, CCDC9B, KSR2, GRWD1, SPATA6, ST6GALNAC3, VWA5B2, CTSH, TRMT1, KPTN, NUP93, HSD11B2, PPRC1, CD151, CLEC1B, CYTH4, ERICH2, COL5A2, TGM2, GLIS3, SLC15A2, TMEM196, HIPK2, HABP4, DDR2, FNDC9, RGS3, STMN3, CEP55, INPP4B, BAIAP3, LAPTM5, TGFB1I1, TBC1D4, PRDM5, PDZD2, NHERF4, MYOF, CAND2, TRPC4, CHRD, MIS18BP1, C1QTNF5, GIMAP7, SPACA6, PALLD, TFAP2A, GDF5, RAC2, EVL, COX5B, MAP3K1, OSMR, GIPR, ELFN1, ANK1, TJP2, APLNR, AHNAK, GAP43, RASSF9, OPRK1, LAMA2, ATL3, CYP27A1, CCDC33, APOL5, ISM1, MCC, RAMP2, DNAH2, STK40, GYPC, KCNA2, FAM43A, STK39, CDK14, USHBP1, EGR4, SDC2, PAX6, FSD1, PLEKHG3, HSPA12B, CXCR4, RPS21, CLN6, SNRK, TAF12, RPP25, PDPN, PIEZO1, SPRY4, PLCB3, CHEK2, LAMC1, SEMA3G, DYSF, MSI2, RGCC, ITGB5, NDUFB7, CCT8L2, ATPSCKMT, COL5A1, NHERF1, PHC2, B2M, L3MBTL4, EIF3F, HRAS, EGFLAM, WNT5A, NHLH1, SRGN, WDFY4, LRRC36, ABTB2, TBX18, KMT2D, MLF1, SP8, GGTA1, AJUBA, NXPH1, BMP7, PIK3R6, RHOBTB3, IL18R1, ADAMTS4, PARVA, S100A13, BMF, CAV2, SOX10, SLC7A1, NUDT16, SOX13, RET, IL13RA1, RFTN1, FOS, ARHGEF40, TMTC1, RAB11FIP4, SRPX, EDAR, NME2, GADD45G, LRRK2, MZT2B, PLEKHA7, SLC4A1, CSF2RA, IL11RA, PRPH, PPP6R1, NHLH2, CD99, DSC1, ETS1, MAGI1, PLEKHM2, TNFAIP8, LEF1, MPC2, MGMT, GIMAP1, ITGBL1, FLYWCH2, NALF1, PIF1, PGF, MED16, RALY, AMPD3, FRAS1, MYH14, RGS22, C1RL, ITGB8, CD93, CLEC12A, SLITRK4, FARP1, NECTIN2, GRAMD2A, PAMR1, CCK, CCDC8, PHOSPHO1, RGS18, PDGFA, CLDN11, MAP2K2, ID3, PXDN, MICOS13, IL2RB, SERPINH1, HGF, PRELID1, DLX2, TMEM250, CRTAC1, PI16, NFATC2, SPEF2, ABCD1, TLR7, GRB10, MAGEL2, TESC, BRD4, TNFRSF1A, S1PR1, WIPF1, HCN2, DMPK, LRRC17, ZIC2, CMTM5, CCN3, EDNRB, PLEKHD1, UBAC1, CHD7, PKN3, GIMAP2, RNF166, VSTM2A, FOXO1, FILIP1, KLF13, SLC25A39, ROBO3, CUX2, CORO2B, MSI1, IGSF10, POFUT3, CYS1, GUCY1A1, SERGEF, DYNC2I1, LDLRAP1, TRIM21, CDC42EP1, VASH1, IFIT3, MAF, MGAT5B, FSTL4, ADRA1A, CALHM2, FN1, PRKCD, FOXJ1, TPM2, GBP1, TNS2, APOH, SCARB1, LRWD1, GNA15, EGFL7, DENND4B, CCNB2, NCKAP1L, NEK2, BST2, IL1B, ARID5B, DAP, MXRA8, STAC2, ALOX5AP, BOP1, ATP1A2, NPTX2, KCNK13, ARHGAP42, ITPR2, CCDC57, VAMP5, DMRTA1, PIP5K1B, PARP10, NDUFA3, PPP1R12C, ZNF618, RAB15, MOB3A, STAT5B, STK33, CARD19, ALCAM, LFNG, PCBP3, ITGA3, CYBA, AMOTL1, TMEM204, ZBTB7B, FGFR1, B9D1, EEF1AKMT4, ST18, LHX1, RENBP, TIMP4, DHRS3, GRAMD2B, RECQL4, MGST2, MYO10, MYO1B, HSPB1, CEBPD, KLRF1, COL19A1, ZFP36L1, C1QL4, DNMT3A, WASF2, ST6GALNAC5, PRKCH, PTGR3, SLC66A2, KCNH4, GPR146, ST8SIA5, RASGRP3, HOXB7, EBF3, GATA2, EEIG1, KDR, PRDM1, TRAF3IP2, LAMA5, LST1, SASH3, TIGIT, FGD2, PHACTR2, CAPS2, AOPEP, HTRA1, S100A11, EGFL6, OLIG1, SCG2, FAM110D, PLAU, SELENOM, FIBCD1, ADAMTS10, GPX8, TRIM56, PPDPF, DEPP1, COLGALT2, ISOC2, MOXD1, TM4SF1, KIFC2, RAB32, ALAS2, PLSCR1, ADAMTS15, NOTCH4, PPFIA3, LDLRAD3, TMPRSS9, ILDR2, LPAR6, TRIM47, TLN1, ARSL, KCP, ARAP3, ARHGAP27, PMP22, HIP1R, ZBTB20, MRC1, NAAA, BTBD2, EPHX2, SLC7A8, TANC1, FLT1, DUSP5, PROX1, PYCARD, FKBP10, ST3GAL6, DLC1, KIF20A, DNAJC5, PRPSAP1, TMEM47, ASL, TRHDE, EVPL, LHFPL3, MATK, ZBTB46, SCRG1, PTGES2, PEAR1, KCNA3, NFIC, ZNF608, MCM5, NR2E3, CRYBG1, PTCH1, RASSF5, FLI1, CYTL1, ELP4, RHOJ, GPC5, RBM19, NRG1, KCNH2, CHD5, TBC1D16, RIPK3, BICD2, PALM3, NID1, TEAD1, MESP1, KCNJ2, DMRTA2, ANKRD9, PTPRC, SELENOP, TMBIM1, GMPR, CDKN1C, CSF1R, DGKG, EMCN, SLC25A1, NANOS3, EBF2, RHPN1, NEK7, SP100, PDLIM5, EYA2, COL18A1, TIMD4, EPHB4, UNC5B, STRN4, PRKD2, MMP25, PLCD3, ZNF385D, SLC38A3, MMP2, GJD2, ECSCR, MERTK, SKIC2, CSRP1, MAMLD1, PSORS1C2, NELFB, MLIP, ABTB1, TAC1, COPE, SH3RF3, PRAG1, ASPSCR1, PTGS2, ARHGAP25, CCM2L, MAP3K14, ASCL1, ACOT7, FLRT2, PRKCQ, SORCS1, ARHGAP29, MAGI3, CARD10, SLC27A2, SIRPA, RPP21, MCF2L2, SMPD2, ABHD17A, ELK3, NKD1, SHROOM4, RCN1, DLX5, ADAP2, NRXN3, DACH1, CLK3, C1QB, DAAM2, MCAM, RRAS, WIPI1, WTIP, ETNK2, GAS2, NOSTRIN, ARNT2, SERPINE2, ABCB4, RASAL1, PIK3CG, EEF2, TOR3A, CACNA1C, CCND1, TBC1D10C, DLX1, ZNF771, TCHH, CPNE2, SLC52A2, RPL28, ABLIM1, EGR1, TRIP10, ZFAND3, TNS1, CEP250, EME2, TMEM176B, STAT6, RELL2, PABPC4L, DLL4, CAMK2D, WWTR1, HTRA3, TMEM273, HES2, PKD2, S100A6, DGKB, GAB3, ESRRB, TFE3, SLC67A2, SAMSN1, SCN5A, PROSER3, BCL6B, PAM, CRTC1, APBB1IP, TNFRSF14, TNFRSF19, ANKFN1, ZBTB16, IRF8, PODXL, SLC5A7, RBFOX3, RGS14, PDK4, SLC25A13, GALNT13, HBQ1, IGFBP4, YIF1A, LAMB4, TRIM5, ASH2L, EDF1, SLC39A8, GAMT, HDAC4, LAMA4, SEMA5B, BAG3, PPM1M, CALHM6, TMEM63A, PTPRM, MAP1A, MAPK12, JUNB, COL1A1, SNRNP25, NXN, BMP4, FNDC10, C1QL1, EPS8, TEAD4, SRCIN1, CAST, EMP2, CASTOR1, ABTB3, BATF3, COLEC12, TRAF7, SYK, DCBLD1, ARX, HDAC7, CSK, RASSF3, GMFG, TSACC, HERPUD2, GRK2, PON3, PFKP, PARVB, HLX, GFAP, TSPAN11, PTOV1, FOXC1, CD74, E2F2, SLC6A12, KIF23, RASSF10, SCAMP4, MT3, KCNK5, AIF1, LRRC75B, DTNB, PARD3B, ERBB4, PNOC, ULK1, CCDC92, F2RL2, MMRN2, ITPKA, KIAA1958, CABP1, CDC14B, TTYH2, RASGRF2, ZDHHC1, SDC4, CTNNB1, ITGA11, VSTM2L, VEGFC, ATP5IF1, TCF7L2, ITGA6, NCAPD2, GAD1, STAT5A, ZBTB7A, LHX5, FBXW5, PARVG, MTARC2, COL4A6, SKAP2, SLC22A2, WNK2, TREML1, PCDH12, SLC25A25, ARC, CAPG, TYMS, ARRDC2, COL27A1, CALD1, TACR3, TCERG1L, ADAMTS1, ROBO4, FBXL16, UBE2S, CP, BCAM, NDUFA13, EAF2, SH3TC1, LILRA6, SLITRK3, SEMA3B, CLDN5, HFE, PCDH18, PLA2G4A, SRARP, CLTB, PEX14, HJURP, PARM1, BHLHE41, PLXDC2, SOX6, RPL11, COL6A1, GXYLT1, GGT5, CENPS, IL17RB, SEPTIN9, ZFP36L2, WDTC1, TPM1, HMOX1, SLC37A2, ADARB2, PICK1, DOCK6, LHX6, SOX18, SLCO2A1, ZCCHC17, XRCC3, NID2, UACA, AHSP, MGAT4B, ANXA11, FYCO1, BEND4, CENPX, SLC60A1, DPF3, TAMALIN, PCSK1, ALK, EIF2AK2, GTSE1, AMN, RPL13, TMOD1, MFAP4, BUB1B, EPAS1, TGFBR2, DLEU7, GALNT9, EFEMP1, FLT4, TYROBP, ECE2, EEF1B2, ADGRF5, BLNK, SH2D3C, TRIM16, ALDH1L2, PTPRT, ERAP2, SHE, TPPP, HUNK, STING1, PLOD2, P2RY12, ACVRL1, TOMM40, VSIR, ADGRL4, SHC3, ARHGAP22, SSPN, HES4, COXFA4L2, IGFBP7, ZNF366, NFKBIA, XTBD1, WSCD1, GLT1D1, RAB13, RHOT2, HAGH, PLOD1, GCLM, RFTN2, SYT9, AIM2, ACSF2, PDGFB, MPRIP, BMP3, TMEM26, IFI6, TMEM132E, CD8A, TLR4, FOXD1, DLGAP2, GRM4, COL1A2, CCDC30, GPR153, GRIA4, EPB41L4A, TENT5C, HMGCLL1, SMAD6, PAXIP1, CXCL14, TAGLN, TRPC6, SVIP, EIF3K, FREM2, E2F8, DYNLT3, COL26A1, PALM2AKAP2, CHCHD10, GRK6, NDUFB10, VAX1, DOC2A, IL17B, OLFML2A, CLCN2, MEGF10, ENG, DLX6, ANGPTL2, IRF5, ITGA5, AVIL, LIMS2, ADAMTS14, PEMT, PLA2R1, TFPI2, ALX1, PHF2, IGFBP3, SEC16B, SLCO2B1, NHS, ARID5A, DMRT3, CIT, LATS2, PCTP, SPATS2L, FANCA, CD248, ATF5, SYT2, THAP4, MISP3, ANXA2, PINK1, ANKRD55, NPAS1, TMEM123, PTPN14, RELN, UBASH3B, HAVCR2, GIPC3, SLC2A1, SPC24, SMIM10L2A, ABI3, NDST4, PDGFD, C1S, BSG, EHBP1L1, RNF126, KNL1, S1PR3, SBK1, TSPAN32, NCF4, ITPR3, STARD4, NFE2L2, RAPGEF1, FSTL5

Column: 42003_2026_10802_MOESM4_ESM.xlsx-ts_e37CPiCPo_results-Unnamed_1
Genes (39): NEDD9, SLC12A5, FOXQ1, PSTPIP2, FAM163B, CNKSR3, ESM1, SLCO4C1, FOXP2, FRMPD1, PENK, OLIG1, CPNE6, NXPH3, GRIK3, PRICKLE1, PDZD2, SESN3, NPTX1, CPLX3, LRATD2, ADCY1, PRSS35, SULF1, RAI14, MARCHF3, DPP4, ADAMTS3, KIT, PDE2A, RUNX2, DRD2, OLIG2, COL24A1, PAG1, FRZB, PDGFRA, HS3ST4, IL1RAP

Column: 42003_2026_10802_MOESM4_ESM.xlsx-ts_e37CPiCPo_results-Unnamed_12
Genes (7): LRRC8B, NRIP1, FSTL5, HS6ST3, CHST9, PCDH8, RGSL1

Column: 42003_2026_10802_MOESM4_ESM.xlsx-ts_e37CPIZ_results-Unnamed_1
Genes (75): MAPKAPK5, LMO4, TRMT5, ACVR1, NEO1, SORCS1, SKIL, IDNK, PTPRK, CCNC, KLHL32, ZNF705B, POU3F1, SPATS2, FST, PTGR1, PTPRO, SLC41A2, MED13L, SBDS, ZNF235, ABCA5, KLF6, DGKI, GLIS3, STXBP3, GCA, SGK3, NEB, ADGRL2, ARHGAP18, UST, CHORDC1, NRIP1, NECTIN3, NAMPT, TPBG, RPAP2, RBM24, NLGN4X, ATG3, DYNC1LI1, RAB33B, ST6GALNAC3, CADM2, RASSF2, SRPK1, ZDHHC2, MRPL39, ZNF641, CYTIP, RAB23, RERG, SGCG, ARAP2, HIF1A, KCNH7, BMPR1B, GBE1, MAN1A2, RASGRP1, DYRK2, BEND6, SSBP2, KLF9, HERC4, GPR85, CCT8, AKR1E2, SMYD3, TMEM117, TWF1, ARL6IP5, L3MBTL3, RORB

Column: 42003_2026_10802_MOESM4_ESM.xlsx-ts_e37CPIZ_results-Unnamed_12
Genes (252): GPRC5B, HTR1A, SESN3, ENTPD3, C1QA, MERTK, POLA2, PIMREG, MAN1C1, CPT1A, RMI2, FDXR, CSF1R, CDK4, DOCK5, SOX2, PALLD, SOX8, MARCHF3, RASAL1, SYT2, LNX1, KIF18B, HBQ1, TMBIM1, PTX3, BUB1, PCLAF, PHGDH, FCGR3A, CLSTN1, ST18, ITGAL, IGSF21, ALOX15, GLI3, BTBD17, ZCCHC24, ESPL1, PDGFRA, TPP1, SOX1, NEUROD4, TMEM132C, CENPS, CTC1, TFAP2C, CCND1, CCND2, NHLH1, ZNF704, CENPF, ZNRF1, SDK1, AK5, BARD1, SLFN5, BCAN, SV2B, ABHD3, ITGAV, UNC5B, KNL1, MRC2, ADORA3, TRPM2, COBL, PCDH15, C1QL2, CENPE, NCKAP1L, YPEL2, MRAP2, MORN3, PTPN14, SAPCD2, BTG2, KIF20A, GNAT1, ATP10B, C1QB, CX3CR1, SEMA5B, AMZ1, TMT1A, TNC, PAX6, CDK1, SLC7A2, CCNA1, LGALS9, BHLHE41, ADRB2, SHCBP1, NXPH3, CTHRC1, NCAPG, TYROBP, PPFIBP2, TAL1, NHERF1, LAPTM5, PLEKHA7, AIF1, KNTC1, MEGF10, SPI1, ITPR2, GADD45G, HSPB1, ZNF703, OLIG2, NXPH4, STON2, GPX3, RAC2, ZNF524, JCAD, MYH14, MIS18BP1, KIF15, CRTAC1, LRIG1, PSTPIP2, DMRTA2, ADRA2A, E2F2, OLIG1, LAMA1, KIF2C, PMCH, PLPP3, RNF144B, KIF11, TSPAN33, GSTM2, EGFR, PTPN13, SMOC1, HHEX, CDKN2C, MYBL2, HEPACAM, WDHD1, LFNG, RFTN2, PLCG2, JSRP1, B3GAT2, MS4A4A, PRRT3, TYMS, ZCCHC12, RFX4, MCM3, AURKB, CDH3, MT3, ARL10, TIMELESS, ENPP1, SKAP2, HJURP, TFDP2, PTK2B, RHOG, CRB1, PRR11, GAS1, STC1, MFNG, FGFR2, CYTH4, DOK7, TNFRSF19, CREB5, NMBR, PRKCD, ECT2, SLC15A2, BUB1B, GREB1L, ITGB5, HTR1F, RSPO1, DKK3, STX4, CCDC102A, OSMR, TTYH2, SLCO1C1, CEP55, CD47, CD9, CNKSR3, TACC1, TMEM38A, ZFP36L1, MCM5, TOP2A, ABHD4, E2F1, SOX21, TACC3, LEMD2, SPC24, IRF8, TMPRSS5, CTSC, SYT10, GEN1, SNX8, IQGAP2, SMPD2, ADCY8, NR2E1, LGR5, BRCA1, RHOQ, ATP2B4, ATP1A2, ITGB8, ID4, CCNB2, IQGAP3, CDC14A, GTSE1, NINJ1, RGS14, FAM163B, SEMA5A, SRXN1, CDCA3, EFHD2, BMP7, LRBA, GREB1, SLC14A1, GP9, TSPAN15, CYTL1, MOB3B, IGFBP4, HMG20B, HES1, CHST1, FZD2, SHB, AFG2A, PCBD1, ACSF2, ELMO1
